Paper: PMC5833447
Gene lists read by software from the paper's tables and supplementary files (Rummagene). Names were converted to human gene symbols, whatever the organism studied; row order is not kept.

Column: 41419_2018_266_MOESM1_ESM.docx-2-Genes
Caption: µM daunorubicin for 2 h were mixed with untreated cells at a ratio of **1**  Supplemental Materials
Genes (27): BCL2 CYP3A4 CYP2B6 EGFR CYP2E1 CYP1A1 PPARG CDKN1A NFKBIE CYP2C8 BAX CYP1A2 NFKB2 ABCC1 CYP2C9 NFKBIB EPHX1 TP53 ESR1 CYP2D6 CYP2C19 PPARA ESR2 TOP2A ABCB1 NFKB1 PPARD
